Paper: PMC11111796 (part 1 of 2)
Gene lists read by software from the paper's tables and supplementary files (Rummagene). Names were converted to human gene symbols, whatever the organism studied; row order is not kept.

Column: 41598_2024_62599_MOESM2_ESM.xlsx-Input-Up-Supplementary_Table_2_Pathways_and_Ontologies_in_Diabetic_Nephropathy
Genes (972): FSCN1, RIT1, ITGAM, PAFAH1B3, ECD, PSMB10, PLEKHO2, INPP5D, SIL1, MPG, PLK2, DOK5, BTK, ECT2, TNF, HDAC9, TNFSF10, DONSON, NT5E, P3H4, TUBB3, ST8SIA1, PPRC1, CHST7, FBN1, MYH10, KHNYN, PLK3, PRPF19, BAG2, KRT7, RUBCNL, RARRES1, ABCC10, CD247, PLVAP, JCAD, ITIH3, HOPX, GIT2, BGN, ZPR1, SMARCD3, ADRB2, CALHM2, LAMC1, CORO1A, TNC, PROCR, DTYMK, CCDC86, BMAL2, SNRPB, GBP1, TNFRSF11B, NOTCH3, MAPK13, AVEN, MSC, CCR1, SLC15A3, NEFM, LYZ, TMEM185B, NUDT1, TMC6, ELF4, RSRP1, ACTC1, ROBO3, RPS5, LHFPL2, MCTS1, NDC80, NKIRAS2, LILRB2, TM4SF1, GEM, COL1A2, LOXL2, PDCD10, CD14, CBX5, NAA10, LST1, CFH, FCN1, CD244, CHPF2, CYTL1, TNFRSF1B, RFK, STX6, SDCBP, TMEM140, SIDT1, BASP1, TMEM132A, GPSM2, CD44, CSTB, MSN, CD3D, CD40, THG1L, SPHK1, TASL, TRO, RAP1GAP2, TUBA1C, HBEGF, PLPP2, TIMM8B, KCNJ2, ELOVL6, CINP, CCL5, TIGAR, COMMD9, BFSP1, CCT3, RPS3, ORMDL2, ARHGAP15, PLA2G4A, FJX1, NYNRIN, GLRX2, CCL8, CD36, MYO1F, KXD1, FXYD5, SLIT3, RASGRP2, C1QB, HAUS7, UBD, AARSD1, SSUH2, UBE2I, A2M, CTC1, ACTN1, RAB32, HLA-DMA, SMAGP, DLGAP4, ENTPD6, PTPN6, TMEM258, IER3, GLA, CLEC4A, MYO5A, RBM5, MEF2C, S100A10, ANGPT2, ST8SIA4, ZAP70, TDO2, ALG9, KRT10, MACROH2A1, TRAF3IP3, PHLDA2, LSM7, CD86, COL6A3, DPAGT1, ORC6, TIA1, FADS3, RPL39L, PYCARD, GAR1, RER1, LMNA, PPIC, RGS5, HK3, ACTA2, EHBP1L1, RBM4B, MDK, SFPQ, BYSL, CSTF2T, RPL28, BUB1B, LPAR6, DPH5, NOP2, GSPT1, LDLRAP1, C1orf54, FCER1G, TCF3, USB1, KLRB1, TLR1, CSGALNACT1, TUBB6, SDF2L1, SND1, FBXW2, ECM1, PLA2G7, HTR2B, NXF1, LAP3, EZH2, TAGLN, GYPC, IRF7, PRSS23, GNA15, FAS, RFTN1, SNN, PRR5L, HCLS1, MALL, TAP1, KIF20A, CFB, HLA-DPA1, TAGLN2, COPB2, GPRC5B, EPB41L2, CCL4, ENTPD1, GNLY, FLOT1, AP2S1, HOXC6, CACNB3, DGKA, BORA, PTGER2, TES, NSUN3, TWF2, LPXN, DRAM1, PGF, PLSCR3, NXT1, TRIM27, CHORDC1, RELB, TNFRSF12A, IFI16, CENPF, RCBTB2, GCNT3, ADA2, FN1, COL15A1, FMOD, NIBAN1, ZNF207, PAK1IP1, BAZ1A, FLI1, SPATS2, RRM2, EMG1, SMPD2, XPNPEP1, DDB2, WDR46, PTEN, PLPPR2, SQSTM1, VSIG4, FGR, LAPTM5, SCO2, IFNAR2, MICALL2, CACNA2D3, DNASE1L1, PLAU, CST7, MCM5, RUSC1, POLE2, RASSF1, NUBP2, TSPO, ARL4C, NCF4, STYXL1, CCDC85B, COMP, ADGRE1, CD48, FGL2, TRIB3, SSR4, CST3, CDKN3, PCOLCE, STX18, ENAH, STIL, POLD4, CAVIN1, CYBC1, POLR3B, SLC16A3, TTI2, KRT18, SIPA1, TMEM165, P2RY13, FEZ1, HRH1, MICALL1, TOR4A, CSRP2, ARHGEF6, OLFML2B, SACS, CD248, SLC43A3, FIBP, CEP55, TFPT, HLA-DMB, GSTO1, EVI2A, PUS1, CFD, HBA2, CFP, CHST15, NETO2, NANS, CYBA, CLK2, PDLIM3, RPS9, KIF4A, HEPH, ABCF1, LAIR1, TAX1BP3, RHOG, LUC7L, SAC3D1, CRELD2, NOP10, CASP8, SCG5, ZNF35, DPP3, SOX4, DDX41, PBK, KCNK15, CDC42SE1, WFDC1, RGS19, TUBA4A, GSDME, ITM2C, PRF1, NCKAP1L, SYNGR3, MARCO, ICAM2, COL6A2, TLR2, DDX39A, ZYX, CFL1, IL2RB, S100A11, MAP2K1, ITGAL, GFUS, UPP1, MOGS, LY96, USP3, MYDGF, ZSCAN16, ENTREP1, ADAMTS1, NMI, RCN1, MPZL2, CD1D, UBE2C, COL16A1, AXL, ELOVL1, LCP2, RRS1, RASSF2, TTC4, CDO1, COL5A1, LXN, NOC3L, SNAP29, RPS19, CX3CR1, CD52, BID, PIK3C2B, NUP93, ANO1, CD2, DNMT1, UTP11, REEP4, PMP22, CD300C, CRTAM, ADGRA2, RABEPK, LRRC59, CREB5, TYMP, NXN, SLC52A2, C11orf24, LYRM4, AGTR1, TLE3, ASB6, PYGL, SHC1, TPST1, HHEX, PGLS, RPLP1, GBP2, STK17A, SRGN, MRAS, SLA, CCR2, ATP1B3, MSX1, PRMT2IP, FUT4, BAX, SLC27A3, EPHA2, HLX, MCOLN1, CKLF, RPS27L, CSTF2, DOK2, LIPT1, RBP1, ACYP1, SIGMAR1, ALAS1, AEN, PLP2, ANXA6, AK1, CD2BP2, NUP85, TKT, MRTO4, EMC8, RNASET2, WIPF1, RHOF, ITPA, SLC1A4, EIF3I, PARPBP, GPR18, INTS13, MATN2, LAT2, TFPI, LTF, UBFD1, FHL2, SNRPF, POPDC2, IFI44, PLEK, MMP2, TP53I3, MFGE8, FAP, CLU, TP53BP1, CCNB2, VCAM1, THBD, PTX3, NID2, STX10, PSME4, LIMA1, MNT, SPRY1, MS4A6A, TPM1, FGD6, DAP3, MARCKS, SFT2D2, YARS2, MYOF, GMPPB, TMEM39B, SLCO3A1, UXT, CSK, STAT4, NOP16, CBR3, NOSIP, KIFC3, COTL1, PTPRE, CTSK, OSGEP, APLNR, IFI35, CXCL6, RAC2, CPVL, FAR2, QPCT, NRAS, ATP6V0A2, BCAT1, MMD, SH3GL1, GZMK, MICAL1, EXT1, COL1A1, AEBP1, CXCL1, BCL2A1, S100A4, PCDH17, BBLN, TCIM, PARP12, MICB, NINJ2, PVRIG, CD4, COL5A2, HSPBAP1, IRAK1, TLE2, PLAC8, CDC42EP1, CELF2, PRC1, RPL36, KATNA1, HNRNPAB, ERCC1, SEC11A, PPP1CA, SRM, TXNL1, RRP8, H2BC21, LY86, CAVIN3, PSMB8, C3AR1, IFT56, C1R, PDIA4, SMCO4, TPM4, CD300A, C1QA, DACT1, MCAM, GLT8D2, B4GALT5, SYT11, COL4A1, FUCA1, PLAUR, PTRH2, MANF, DKK3, MAN2B1, GZMH, DENND2D, YWHAH, FAM89B, TNFRSF4, CDH12, ISG20, ITPR3, EED, CLIC3, KRT17, SRPRB, ALDH18A1, GLRB, MYO9B, GUK1, CLEC10A, IER5, CCL2, CAPZA1, DOCK10, DNM1, KCNMB1, VEGFC, TP53, ZCCHC24, PILRA, FAM110B, RNF125, GPR65, ADGRE2, NT5DC2, HOXB6, TGFBI, SFXN3, FOLR2, RAB5IF, GPALPP1, RCN3, SLC7A6, DNMT3A, ABCA7, FLT3LG, ADA, LTB, ITGA5, CD68, GZMA, PRDX4, BRMS1, ARPC1B, PIP5K1B, SRP19, IRF8, NME1, SOD2, REXO4, ITGA4, IL32, GPX1, PDLIM4, KNOP1, SRPX2, FBN2, ADCY3, REM1, STS, CCND2, APOBEC3A, COL4A2, C1orf216, SIN3B, WDR1, APOBEC3G, UCP2, LYPLA2, LAGE3, LYVE1, AOAH, TUBA1B, CEBPA, LYL1, NAT10, OAS1, GMFG, TMSB10, VWA5A, PLXND1, TACC3, PTPRC, RPL19, RASL12, IDO1, HS3ST1, C5AR1, RPL12, HBB, CCR5, LSP1, VAV1, RGS16, DESI2, MAP4K4, TESC, SCARB1, TAF10, ENO2, EMP3, INPP5F, CORO1C, MICA, CTPS1, HTATIP2, PPP1R3C, CYTH4, YARS1, DOLK, JPT1, GLB1, NKG7, LCK, PPIB, LMCD1, CTSC, RPS6KA3, CASP3, GAL3ST4, RHBDF1, LYPD1, NUAK1, HEY2, MNDA, LNPEP, HOMER3, SAR1B, CTSS, RARS1, DEGS1, CHTOP, FKBP11, DCLK1, RHOD, FARSA, NAA38, SPON2, VASH1, ATP13A1, EIF4E2, CD163, MGLL, NEU1, CD53, THBS2, FLII, CLEC11A, ATP8A2, RAP2B, MILR1, IFI30, UCHL1, TUBB, CRTAC1, KPNA2, SASH3, CAMK1, FLNB, ZNF586, NNMT, KDELR3, PIMREG, TRIM38, MED28, DESI1, PUS7, IGSF6, PDE1A, LIF, POLR1C, TMEM208, GTF2H4, GZMB, GSK3B, CYFIP1, OAS2, GNAI1, NFKBIE, UBE2J1, COQ2, RNASE6, CHEK2, RTN1, MAN1B1, BZW2, IFNGR2, PSENEN, PID1, PGAP6, FABP4, GUCY1A1, TNFAIP8, FHOD1, P2RX5, SECTM1, STAB1, GUSB, CXCL3, CRLF3, ST3GAL5, SERPINH1, FADD, SLFN12, BDNF, PLAAT4, TNFRSF10B, ASGR1, ALG3, SEMA4C, MYD88, STK10, SSR2, S100A3, TRIAP1, RGS3, DYRK2, CDC34, CDR2L, MITF, MID1, ARHGAP45, JAG2, PDLIM1, NAGK, CYTIP, TLCD3A, COLGALT1, EMP1, EVI2B, PSMC4, MAP7D1, LCP1, SH3BGRL3, RHOC, WDR12, ITGB2, ALOX5AP, TRAF1, DDRGK1, FHL5, RUNX3, AURKA, HSPA14, HK1, HOXB2, HCK, LCMT1, OTULINL, FILIP1L, IGFBP6, CCT6A, TLR8, CSF1R, ARHGDIB, PSMB9, THBS3, ACOT9, CASP1, DBNDD2, PRKCB, CRIP1, SOX17, TMPRSS3, IFITM1, ASPHD1, KRT19, TRMT1, RFC4, TNFAIP2, TUBA1A, IRF1, FADS1, STOML1, TCIRG1, COL21A1, BATF3, MARCKSL1, AHNAK2, AGPAT4, CHFR, CLIC1, ALOX5, COXFA4L2, GATA3, PSTPIP2, TYROBP, EIF4A1, PSME2, MTERF1, DHCR24, RPP40, SPOUT1, TSPAN13, COLEC12, SCARA3, ABCC3, NRBF2, RBM28, FKBP1B, ANGPTL2, UCHL3, YIF1A, TIMP1, NHP2, CDKN2C, TEAD4, IL10RA, PARP8, POSTN, OSBPL3, KHDC4, CYBB, CCNB1, GM2A, PRELP, PANK2, RNASEH2A, OLFML1, MAK16, MELK, C2, CASP4, SRSF7, NUDT3, TWIST1, LYN, ERGIC3, LRRC32, ZNF84, RABIF, TIMELESS, UBXN8, KLRK1, MECOM, LGALS1, C3, MYL6B, DOCK2, MS4A4A, MEST, CSTA, SH2B3, ITGA7, THEMIS2, GPM6B, P3H1, BIRC3, HSPG2, LIPA, MRPL17, MN1, RGS4, TUBB2B, CAV1, NCF2, FPR3, GDF11, EIF4A3, MLLT11, ZNF557, GLIPR1, LAT, CPE

Column: 41598_2024_62599_MOESM2_ESM.xlsx-Input-Down-Unnamed_0
Genes (2361): RANBP2, NIPBL, SUV39H1, MPDZ, CRYBA2, SPAG16, ARHGEF16, KCNK7, COL17A1, ARHGEF18, FABP1, KAT2B, CALY, ARB2A, BLTP3B, NDRG4, ARC, PTPRJ, ALPG, PER3, KDM4C, CA10, TACC2, NF2, CER1, MMP17, CCDC7, DLX6, MT1X, DPP6, NXPH4, SSTR2, INKA2, CLPS, SLC66A2, ZDHHC4, GSTT4, BDH2, ZFAND5, PCDHGA11, CDHR2, SOCS2, TSC22D3, GLYR1, AKR1C4, CPLX2, DCN, BTNL2, ABCB8, SIX6, NQO2, SLC37A4, POU5F1B, PRKCI, RIT2, DKKL1, MED13L, CA2, KRT37, SYNE3, CYLC1, ACSM3, WWP1, OPCML, GLB1L2, ABHD4, FRS2, OBP2A, NHERF4, COG7, LPA, MINDY3, OPA3, CRCP, MSH4, APC2, FRMPD1, HAAO, MFAP3L, AICDA, GPER1, WWC2, STX7, EDA2R, CHRM5, CCDC91, POU4F3, FBXO24, HIPK3, ZNF331, BMP7, MUC4, FSCN3, IL36RN, ACAP2, RCAN1, MME, RXRA, GAS1, SOX13, SPINK4, NUBPL, COL4A5, CENPO, LIM2, GAS2L1, ELL, RBBP9, GATD3, PRDM11, NPAS3, CTH, AZGP1, PDK4, CEND1, LGSN, ARTN, PRDM2, PRTN3, RABGAP1, DCAF1, UCP3, NHERF1, PRL, PRKD1, ANK2, PHKG1, SLC25A28, ZNF747, SDHD, ZNF665, A4GNT, NTN3, PHKA2, NDN, CAV3, LSM14A, CAPN7, GABRR2, MTHFS, ARL3, CYP17A1, CDK5RAP2, HAO1, FRMD1, TCOF1, CLIP4, DNAI1, MCM6, GREB1, HTR5A, GLUD1, DNAI7, UBE3A, IL17RC, ST18, SPTAN1, SLC17A5, PTGFR, SYT13, SYDE1, BPI, ZBTB7A, GRIA3, EGF, ARNT, RABGGTB, NHLH2, HSD17B14, PEPD, MBNL2, THRA, ARSF, SPAG8, LY6G6D, NFIL3, SLC2A4, ASIC1, DTNA, CD164, CHRM4, FECH, CILK1, MT4, SAP130, LTA, MIA3, AANAT, SFTPC, SLC6A16, CHIC2, PNMA2, HMGN5, TNNC1, PHACTR4, GPR3, METTL25B, MSRA, NOX1, SLC31A2, CLPTM1, PDE3B, PKD1, H3C1, CLASP2, DNASE1, NUMA1, CACNG4, PNMT, RAB11B, PCF11, FAAH, ZER1, MYRIP, ARHGAP32, LRRC36, FZD8, ZC3H7B, AHCY, PCDHGA10, AAK1, RCL1, ARHGDIG, PIPOX, FOXD2, RNASE4, ERMP1, SLC7A7, PCM1, CHD7, RHOT1, MYBPC3, GADD45G, FBXW7, TONSL, GJA9, UBOX5, TNK1, ULK1, CAVIN2, RDH8, EDDM3A, SORBS3, CRISP1, CNGB1, MFN2, GDPD2, TNS4, EGFR, LPIN1, SCAPER, PBLD, CRYBB2, MAB21L4, SENP6, GLI3, NPPB, PLEC, TNFSF8, DLK2, CDH8, APOBEC1, AKT2, PDE8A, CRH, DIO1, DAZAP2, ALX4, CCDC33, TCF7L1, DCHS2, CNTN2, HYDIN, DHTKD1, BICRA, CYP4A11, GRIK4, MYO9A, PAK4, AVPI1, LMX1B, PER1, GP9, SPP2, SLC19A2, DCT, HAP1, NGB, GPR12, SLC26A3, GSTM4, DTNB, CSH2, MASP1, TMEM11, TRHDE, YAP1, TNNT2, TAF1, PCDHGC3, AXIN1, VAMP2, ATP4B, TAS2R10, RAB40B, NECTIN1, MVB12B, PRKN, KCNE2, SEMA5A, WWOX, NMBR, IL5, FRY, GJA3, COBL, FOXI1, CAPN9, RSBN1, PTH, MT1E, PEX7, HSD3B2, EPM2AIP1, BCL2L13, PTPRU, MGAT3, ATP2B2, SLC5A7, PC, SLC10A1, GSTA1, SIX2, DOCK1, ATXN7, ARID1A, ERN1, TGFA, CRY2, DNMT3L, CDK14, KCTD2, SERPINA6, RXRG, PARD6B, ALS2CL, DHX35, SERPINB10, SLC6A4, NOTCH2, CFAP74, UNC119B, VIPR1, SLC2A2, MICU2, NFATC3, TEF, HP1BP3, C1orf21, CPLX3, EYA2, CHRNA6, MCPH1, PBXIP1, FBXO17, PIGB, NPVF, ANO2, ITPKA, AKAP11, CDK19, DMP1, SIRT5, MED21, SLC13A2, ADGB, AFG3L2, DHRS3, HTR1F, FBXL7, CRYGB, MTNR1B, BPTF, MACROD1, ZNF189, PCYT1B, ATG13, MTHFD2L, NIPSNAP1, TBC1D8B, ERBIN, DEFA6, GPR137, TXNIP, SUCLA2, MYT1, SCD5, LRTM1, CCDC177, CLCN1, IKZF4, PHYHIP, AMELY, TCEAL2, MAN2A2, CLXN, MYL9, ZCWPW1, VPS52, MAPK8IP3, DCAF11, ADIPOR2, DLG2, ADH6, XPNPEP2, NOL3, SGCA, CCDC9, CDKL5, UBE2L3, OR10C1, TAS2R14, ELOA2, MAZ, PDPR, MAP1A, H3C11, TCL1B, USP25, CYP4F8, CYP2A13, CYLC2, HMCES, KCNJ4, ZNF395, PPP2R3A, ACOX1, TPM3, SOX30, GHITM, ARHGAP19, ADRA1A, MCL1, HDAC6, OSBPL2, ADI1, GOLGB1, TMEM80, TOX4, FNTB, GSTA3, BCL2L14, RGS6, BPHL, NEUROG1, B4GALT2, PPP1R16B, INO80B, PTGDR2, PHF20, DCBLD2, DPT, CYP1A1, MTMR3, RNF11, ARHGEF10, SLC5A5, PRB3, LENEP, RPGRIP1, LECT2, TNNI1, PRX, ACAT1, TRPV6, FYN, PLCG2, ZCCHC14, PTPRN, DMD, ATP11A, PLEKHF2, VSX1, KLF9, KRT83, TPPP, ACSM5, DSPP, MED4, RAB26, ADAM30, AFTPH, PISD, CTRL, FOXN1, CIDEA, VPS13C, GRIN1, CISH, MAT2B, DIO3, SLC22A8, FOXD3, WDFY3, VPS26C, RRAGD, H3C3, STX5, VWA7, ADD3, ABCA2, CLIP1, PAX7, DST, SLC1A7, ZP2, FETUB, HPS5, LRRTM2, DOCK9, ACE2, SH3GL2, ADGRA3, CENPC, RXFP3, SALL2, PTCRA, GRM2, SLC30A3, TERF2, HERC3, SCRT1, FGFBP1, FBXO34, TAF6, ESRRA, DMWD, OLAH, HADH, ATRN, EZR, ENDOU, S100A5, KERA, SLC7A9, SERPINA10, SSBP3, SIRPA, USP9X, SERPINI2, CDC42EP4, MMP24, CLTCL1, KCNH6, PLEKHA5, PCNX4, KTN1, GRIK1, TREML2, VPREB1, KHK, AGXT, PSG11, ST8SIA3, TOB2, SULT1A2, OSGIN2, PRDM12, RNASE3, ACTL6B, SHANK2, ADRA2B, TSPO2, A1CF, MAP4K3, ALPP, GLRA2, RNF19A, POLD3, PAX4, CXCL14, AFDN, LMTK2, KCNJ3, DEFA5, OCA2, ZNF208, MYL5, THAP9, OR7A10, ATP8A1, ARG1, SVEP1, FKBP8, FUT9, CRADD, ALDOB, B4GALT1, MAPKAP1, SPAM1, THTPA, CHI3L1, GAMT, SLC13A1, FOXC2, MAP6D1, GRID2, WASL, SLC7A8, SAXO6, VPS13B, GALK1, TBXA2R, RADX, IFT70A, ASCL3, SAFB2, APBB1, UBE2O, KRT6B, PPARA, SPTBN2, CTNND1, ZFP36, RTF1, CCDC87, STRA6, SLC34A1, TMT1A, GATA6, OSBPL9, SSTR4, TAB2, OPRL1, OR2F1, ZFAND6, CHN2, IL12B, CHPT1, PCK2, USP1, KCND3, TATDN2, PPARGC1A, FKBP5, LANCL1, PTGER1, SLC13A3, TBXT, VPS13D, RNF32, TCP11, CLDN17, DCUN1D2, GLDC, CDK20, DDC, BTN1A1, PGK2, BAHCC1, FOXO3, ALOX15, TM4SF5, POU3F3, CTAG2, ANGPTL3, EAF2, PAGE4, GSTA4, UBE4B, PLCE1, LAMB4, CYP2C18, PEX1, DPEP1, ISCA1, CRX, NUDT4, CLIC5, MPP3, NR2C2, ADK, PTPRG, EN2, AGFG2, SEMA4D, SEC14L3, IL1RAPL2, NR1I2, GNG13, IL2RA, SUPT16H, CA1, POLR3G, GAD2, SH3TC1, CCDC6, IL22RA1, GPR161, CES3, ASPA, SASH1, TBX6, GPR37L1, EML1, PDZK1IP1, KIF3B, TNS2, TRIM13, ALDH1L1, PPA2, GCLC, SLC25A1, CSAD, ATP6V1A, AFM, ELAC1, GNMT, STBD1, MORC1, SLC7A10, MYH2, KDM5C, SEMA3C, MINDY2, MGAT5, MCC, PRDM13, XYLB, NR4A2, DENND4C, UBQLN3, ALOX12B, MAPRE3, G0S2, TRPM3, DMTN, SFRP5, CEACAM4, SRRM1, DNAH9, PADI1, ACADSB, QKI, ISOC1, RPS6KA6, QTMAN, UGT2B28, XPO7, TACR2, KCNG2, AMOTL2, SLC5A2, TRIM15, MGAM, BCAN, MVK, ACBD4, C6, CYP4F3, KHDC1, TBX5, MOG, SENP7, LRIT1, ACSF2, CRP, PUM2, GH2, ERCC2, CTSV, ABI1, GBX2, TACR1, IL36A, ELF5, MTARC2, UPF2, EIF5, PCSK6, CALB2, CHIA, ESRRG, DYRK1A, BHMT, PIK3R2, MPO, OTOR, NPPA, GPR15, SRD5A2, MT1G, NPBWR2, OCRL, ZDHHC17, FZD5, IGFALS, AQP2, TRAPPC10, ADCY1, TNNI3K, CRIM1, KLK12, HIBCH, CLCA1, SS18, UPB1, CRYL1, C1orf115, LRP2, MT1F, TEX13A, FBP2, GTF2A1, GPR31, EZH1, TRPV1, PAPSS1, AMBN, HPD, TMEM38B, TBC1D19, KCNJ13, GPBP1L1, CDC14A, TSPYL1, CYP3A43, ALB, SCCPDH, RBP3, PGAP1, SHMT1, SOWAHC, FKBP6, DEDD, PHF10, SPRR3, BTG2, TBC1D9B, ZMYND11, NFRKB, RNF17, SRC, NEU2, AKAP3, PRDM9, TNNI3, C6orf15, MAPK8, ALX3, TAB1, BMP8A, APOC4, TMEM151B, FOSB, SEC62, CTBP1, GYS2, INSR, MAB21L2, SLC9A2, SHBG, L2HGDH, RETREG1, ENOX2, NEURL1, DAB2, ZNF221, MBD2, TECTA, ZMYND8, RANGAP1, FYCO1, CHD5, ITGB1BP2, MTHFD2, MAOA, PLAGL2, ZNF43, PRPS1L1, GRK2, PLAT, H3C2, WNT10B, KLK15, SEL1L, SMO, PTPN13, TEK, DUSP2, PRKACG, FURIN, CCDC25, PPP2CB, PKD2L1, ALDH3A2, NUDT21, MAPK1IP1L, PTPRS, EBF2, MYO5C, CPM, GPR20, MRS2, ANKRD55, DMXL1, CNNM2, SECISBP2L, PAK1, CEBPB, CDH15, SLC22A5, NCOA1, KDM4B, CHP2, IRS2, CYP11B2, PRB4, TNP2, LMO1, NEUROD6, RGR, WASF3, ESR2, U2SURP, HDGF, TNFRSF8, SLIT1, TAS2R7, PDX1, MTSS1, FEZF2, FBXO9, NMUR1, XKR8, ABAT, CR2, KANK1, SSRP1, NPC1L1, ZNF318, SMPDL3A, AFF4, TGM5, MYL3, PER2, P2RY4, PAX9, PHYH, CR1, AQP8, AGRP, AGO1, CRHR1, NPR1, DEPDC5, PDZD2, SGMS1, GSC2, SPDEF, FGF5, SEZ6L, HIC1, RBFOX1, SFXN1, MAP7, OR11A1, GNAT1, PUM1, KCNJ9, GNAL, SHCBP1L, STAB2, PRM1, ZSCAN5A, NEDD4L, OR6A2, HNRNPUL2, GNAT3, TMPRSS2, DSG3, ADRA1D, IVD, PDHA2, CLDN9, PEX5, DPYS, PRSS8, PCNP, CTRC, ZBTB18, BST1, TMEM109, GALR2, KLK1, RAB29, HCRT, ZNF180, ALDH9A1, CFAP45, CACNA1H, CHRM2, ZNF471, PRDX6, ICOSLG, MEGF9, GPT, A4GALT, CAMSAP2, SLC27A2, AIF1, ST3GAL4, HAND2, CSH1, ESR1, IL6R, TYRO3, CXCR5, IL2, UBXN2B, NPAP1, DPYSL2, SLC6A11, ZBTB32, SMARCA2, OPRM1, MAGI2, ZBTB1, CHST5, OPN1SW, REV1, INO80D, ZNF671, CCL1, PRDM14, ATF6B, PRKG1, GALR3, UGT2A1, C6orf120, CHRND, ZFPM2, OR52A1, SLC12A6, TREH, HNRNPL, PLSCR4, CLEC4E, HAO2, P2RY11, SSTR3, QRICH1, NIPSNAP3B, CCDC121, CACNB1, BCAM, SOX1, PPEF1, MMP25, PACS1, VN1R1, HGD, TRAPPC13, YES1, MAPT, SLC22A11, KIF16B, SPAG5, MAN2B2, GUCA1B, LPL, TFDP1, DNAJC16, IFNA7, ALDH3B1, PARL, IFNA1, AOX1, RBL2, TNKS2, SNX4, LCN1, UBL3, JHY, CPNE6, TSPOAP1, GHSR, TP53AIP1, XPA, CLEC16A, RNF167, DZIP3, PA2G4, SEMA7A, SLC22A6, BEST2, PPP3CC, AHSP, IL22, GLS, BRINP2, MTMR12, GNRH2, TMEM40, SLC9A6, HILPDA, TACC1, SLC38A4, PELI2, TOLLIP, CD177, CNIH3, NOD1, CDC42EP2, CFAP410, LHX1, NEBL, ADIPOR1, DLGAP2, PDZK1, INSL5, PTCH1, BARX2, BRME1, TRAPPC8, NTSR2, PAK5, SLC16A2, KANSL1L, SLC26A4, ZMYM1, GRHPR, TSHB, ADGRB1, QDPR, RBP4, CERS6, CSN1S1, ADM2, WDTC1, CACNA1E, AHI1, ASB4, TGM4, AUH, RAB2A, FOXRED2, DRP2, SOX3, ALDH2, KL, CYP4F12, MYH9, RLN1, RGS10, SGK3, GDF2, DES, MAP3K9, AQP7, MBTPS1, MTUS1, PRAMEF12, BMPR1A, ZNF93, PAEP, NEDD9, NCR1, ELAVL3, RHCG, RAPSN, RHBG, FGF6, DACH1, NKX3-1, TRAF4, IQCH, VRTN, NEK11, MSMB, CDK5R2, TSPYL2, KRT33A, SUZ12, KLHL26, NCS1, ALDH3A1, RHO, UNC13A, CAPN3, STMN4, AIRE, MAGIX, NRIP1, SUCO, GRK3, BCL2, NOS1, ASCL1, SOX10, YY2, NAP1L2, TEX2, NTN1, PDE10A, PEX3, APPBP2, MOS, NKX2-1, MPL, COL11A2, OR3A3, WT1, SUGCT, ATXN10, CNNM1, TBC1D13, SLC2A5, SUCLG1, TOGARAM1, STXBP5L, CDK18, AMHR2, VTN, RNF220, CACNB2, NPHS1, RS1, BRF1, AFF2, SIGLEC6, RB1CC1, SSTR5, TAS2R9, TUB, RHOBTB3, NUDT6, FBP1, CYP2C19, TCEAL1, PRG3, GFRA3, ACADL, GRK5, DRD1, WEE1, NCOA2, S100G, IGF1, KLK3, SNTA1, AKAP9, OR10H3, PRSS22, AGAP2, OTOF, PRKACB, SERPINB13, SLC6A2, EFCAB14, DAPK1, HTR4, OR3A1, PIWIL1, GCG, FOXO1, BTBD2, TRIM33, RFXAP, ZMYM4, LRRC1, OXSR1, CA3, SHC3, TJP1, NFKBIA, ZNF384, HYAL4, SEMA6D, DENND1B, ARID5B, FMNL1, ARIH2, NQO1, TAS2R1, ZFP2, RAB6A, ITGB1, ARHGAP33, CORIN, DIXDC1, APCS, GRIP1, MT3, FAM168B, NCR2, ZNF124, ZNF451, ANKRD46, ZNF506, ZNF639, TOPORS, CPLANE2, JAK3, SMAD9, FAM53B, SIX1, PXN, LRRTM4, GPRC5D, SYT5, DSTYK, G6PC2, CACNA1I, BICRAL, ECPAS, HNRNPU, C2CD5, CRABP1, G6PC1, CARD14, FMR1, GALC, JPH2, PTK2, ZNF219, KCNH1, APOM, N4BP2L1, STARD13, CMAS, CLDN8, PTGER4, ULK4, HCFC1, PDE11A, EIF1AX, PCIF1, EHBP1, MED14, HSPB8, GLP1R, CDKN2AIP, APOH, HECW1, SCN10A, CRYBA1, TMEM254, TUBGCP3, HSDL2, CCL24, SCN7A, ETNK2, RBMXL2, MTHFR, GP5, RDX, MYO1A, PNPLA2, JADE2, LMAN1L, NCOR1, CAND1, TLX1, SCAMP4, MASP2, PAH, GPD1L, L1CAM, STK24, MAF, KCNJ5, ZFY, NGF, CYP3A4, ZNF407, SLC6A13, KCNV2, ADAMTS12, DGKB, IFNA6, SIAH1, CYSLTR2, PCMTD2, KRT32, FAM76A, GUCA2B, HCN4, PNMA3, AMFR, SIK1, ZNF280A, ELF2, FXYD1, IL4, GPHN, SRPK3, PITX1, HPN, ECHS1, PLEKHG6, ANKRD28, GABARAPL1, DCXR, MEFV, CRHR2, CHERP, ATP6V1C1, GRM8, CASS4, SPTBN4, TOP3A, FDX1, HLCS, TRIM10, RECQL5, FCAR, MC2R, MRTFA, TBC1D1, GOLPH3, TRMT2B, AGBL5, HBE1, TRPM6, ADARB2, BHMT2, SDK2, ZG16, NR4A3, NR5A1, LGALS14, FGF3, MYL10, AMT, SNX5, PADI4, DRD3, PPP1CB, ZNF609, ZNF423, GNB3, CPNE3, CEP104, HES2, SNX13, BDH1, NEK9, RAB1A, GATA4, SLCO1B1, KRCC1, ADD2, MC5R, OR2C1, ZNF140, ELAVL4, LONRF3, RASL10A, H4C7, FAXDC2, ELOVL4, SLC11A2, KDM3B, VAC14, KRT31, CALCA, ZNF146, OR10J1, GOLGA4, CCKAR, CLCN4, BEX4, TRPV4, AP3B1, SLC22A4, SLC4A5, EVC, CALCOCO1, ETNPPL, ABCA5, GRIN2C, CSN3, AOC2, SLC26A1, H2AC17, ANKEF1, ATXN2L, ACTL7A, CYP2C8, OR2W1, RAB27B, SDC1, UBAP1, KLHL1, MAGEL2, F7, TMSB4Y, DLG5, CYP39A1, ATP12A, AKAP8, GPATCH8, KRT4, WIZ, FTCD, RARB, TKFC, ARMCX1, PPP1R10, RNF38, PNLIPRP1, ASIC4, DRC4, MXI1, CEACAM3, RHEB, DIDO1, DZANK1, ANKS1A, STAC, AHCTF1, VWA8, CHAF1B, ARHGAP5, ICAM5, RNF126, HSPA1L, TBX10, RORC, KCNQ1, TIAL1, SLC38A2, PTH1R, SMARCC1, RREB1, ABCG4, KSR1, RAD21, RASL11B, ELL2, FGFR4, TADA3, USP34, NEUROD1, CLINT1, MATCAP2, DNAH7, CACNB4, RUNDC3A, CEBPD, GREB1L, KHDRBS1, SPSB1, BLTP1, SLC22A7, HNRNPDL, ZPBP, CDKN1B, RAB40A, GABRA5, HTRA1, DLEC1, ALPL, AFF1, HSD3B1, UBE2Q1, STX2, ASXL2, TNN, SMR3A, WWP2, KRT85, MIP, CRYGC, ZNF91, KCNA4, SALL1, PRLH, IFT140, HRH3, BNIP3L, INHA, PTPRT, YWHAE, PPP1R3D, PNPLA4, PSIP1, ZNF358, APBA1, OPA1, HIC2, CUX1, DNAJC6, SMAD5, MYO16, CBFA2T2, PACRG, BAG5, PDXDC1, CHRNB4, CYP11B1, RAD23B, ST13, CITED1, USP21, PARP16, ZBTB22, TNPO2, NR3C2, PKP2, CYP1A2, GLYAT, USF2, ACAA1, FAM135A, PLA2G2A, CRYAA, NSD3, OR1D2, PEBP1, DSC1, MPP2, SH3GLB2, EPS15, ATP1B4, PRM2, LATS1, NR0B2, ALDH4A1, PRDM4, ALAD, IPO8, ZNF214, SLC25A10, SENP2, ACACB, RYR3, HDAC11, ZNF76, CYP4F2, MBTPS2, CCR4, AKT3, LGALS13, HTR7, CEMIP2, PPM1A, TMPRSS6, GTF2F2, BTRC, VGLL1, OR1G1, PPP4R3A, ITFG2, INS, TNFRSF13B, PIK3C2G, CXXC4, DLAT, BAIAP2, CEACAM7, EDDM3B, SLC8A1, PKLR, PLEK2, PHF3, AKAP1, LY6G6C, WNT3, ITM2B, ADH5, CA7, LLGL1, POLA2, F9, AMN, KCNIP2, RAB11FIP3, CYB5A, PVR, SLCO4C1, TMEM53, SIK3, OR7C2, GPR6, ASPH, IQSEC2, BMP3, ALDH5A1, DLL3, GCK, STXBP3, DNAJB4, MUC13, FSTL4, MYL7, EPB41L5, GABRG2, TOB1, CDYL, TSC2, USP2, KCNAB3, POU2F2, CAMK2B, RFC1, FOXO4, ERI3, RLBP1, PADI3, RMND1, HOXB1, SYNE2, OR10H2, SRGAP2, FAM13A, SLF2, EHMT1, UNG, TAF4, MINK1, MATR3, SLC1A5, HTR1A, GYG2, RHOBTB2, EGFL6, ZNF329, PFKFB2, DLX4, FAN1, ZHX3, CTNNBIP1, PPP1R26, KYAT1, GYPA, WDR26, RAB28, ABCG5, OR12D3, CORO2A, KCNK5, MT1HL1, SETD3, CHRNE, FBXL5, RIPOR2, PCK1, SLC23A2, XPNPEP3, FOXE3, CBLB, PDS5B, ANKS1B, SERPINB9, CES2, BCL2L1, MYCN, ELK1, EVI5, FSHB, DRD4, USP46, NRAP, FXR2, GYPB, SLC9A5, BCAR3, ZC3H4, DHRS11, PSG3, GNRHR, AASS, SLC30A9, SUN2, PRLR, FUT3, LOX, HOXA6, ANGPT4, UBE2G2, NPPC, KLK14, CAPN11, NKX2-8, EDA, RAD17, PLCL2, MSL2, PTTG2, ARL2BP, R3HDM2, CRYZL1, TRIM3, VPS39, BAIAP3, SLBP, FZD7, MAN1A1, GPRASP1, B3GALNT1, IRF2BP1, URI1, RIDA, TEAD1, RNF5, ARHGAP24, CNTFR, PATZ1, USP8, SNED1, MTM1, SPHK2, SCT, POFUT1, SERPINF2, TPO, AVPR1A, ALDH6A1, GJA1, ZBTB16, MOBP, HGFAC, ZFHX3, MMP26, GK, ALDOC, BANK1, KCNQ3, SIRT1, DNAAF8, MUC6, CHRD, FBXO40, TRIM17, ADAM11, NKX2-5, CCK, ERF, TM4SF20, TPD52, PEX19, GJA8, ART1, TNFSF18, ONECUT2, WNT5A, PRODH2, CNTNAP2, NUCB1, PCYOX1, H1-5, PATJ, RGN, TAL1, RAC3, KCTD3, KCNC1, MYOD1, LGR4, KBTBD11, SH2D4A, ASS1, BBS1, MAPK8IP2, DYNC2I1, KLF15, DCAF7, ACOT11, MAP3K10, PALLD, FUT5, FXYD7, GHR, SERPINB7, SULT1E1, OPRPN, NPAS1, DOP1A, GRPR, EHHADH, SOCS5, APC, RGS12, GPA33, LEPR, CNR2, AKAP4, PON1, YTHDC1, TST, EPB42, LIFR, FOXB1, MECP2, CACNA1D, SPRYD7, ZBTB6, SETD2, ATP6V1G2, SGPP1, CUBN, EPM2A, IL23A, SLC43A1, NR2E3, TRMT9B, AGRN, GIPR, METTL5, PALS1, SLC25A12, TCAP, DHCR7, GAST, STRN3, KCNG1, HMHB1, GCM1, GNAZ, MEPE, TIPARP, PGLYRP4, IRAK3, TP73, KLHL27, IL13, CSPP1, CST8, SPTB, RUSF1, PCDH11Y, ACVR1B, GLUL, NOS1AP, ZBTB14, ICE2, NECAB3, DBP, STAG2, RCHY1, AGAP1, PSD3, SUCLG2, GPR75, GRK4, CUL5, ALDH8A1, ESRP1, PI4KB, GUCY2D, ATN1, P2RX6, SUPT6H, FABP6, SPATA1, MMP28, HTR2A, CYP27B1, GABRA6, ERLIN2, GRIN2B, AKR7A3, TP53TG5, MYH15, HUWE1, SH3YL1, CFHR5, ENPEP, ABO, GPR135, SNX27, ETV3, GTPBP1, NLGN3, HCRTR1, KLK2, PAX3, BCAS3, SSX1, CELA2A, TMEM259, FBXO21, FAM20B, CLIP3, METAP1, MAP9, HCN2, GATM, BTG3, PNMA1, TMCC2, RBBP6, GRIK5, POLR2C, SLC16A8, H2AJ, HOXD13, TSN, C11orf71, HHLA1, FBXO3, PACSIN3, B3GNT4, MYOG, ZNF500, DHRS12, TAC3, DBF4B, ZBTB38, NOVA2, WBP11, DCC, SOX15, SPRED2, FZD4, IL20RA, TET3, OTUD7B, PDLIM5, FGGY, FGF22, HRH2, MCHR1, ACTN3, SLC25A44, PLA2G2D, CACTIN, OR2F2, ANKRD10, SOS1, C1GALT1, SFSWAP, DUSP1, CREBZF, PTPN9, ALPI, MTNR1A, CHRNA4, PIP4K2B, CERK, GGA2, DNAI2, NDOR1, SYNJ2, ZFYVE9, PRSS16, CDH9, ECHDC1, MLNR, ACAD10, NUPR1, AGL, CDHR5, ETAA1, USP10, TEX11, NINL, SEMG2, PITX3, GJB1, FGF9, GRTP1, OR5I1, AHCYL2, JARID2, CAMK2G, PKDREJ, CIRBP, ZFP30, CAMK4, EPB41L1, CHST8, DEPP1, KRT36, CCL27, GPX5, CRB1, IFT57, HPCA, SCN2B, GSTCD, KCNK10, ERBB4, MTFR1, SMYD5, SCGB1A1, MMP16, KCNAB2, ABCC6, PIK3IP1, EHD1, ODAM, MMP14, LRRC2, UNC119, SMAD4, RERE, LRAT, PSG4, CASP9, ADD1, EEF1AKMT3, ARHGAP35, DAO, TULP4, HSPA9, GPX3, GTF2H1, GUCA1A, MAP2K7, GJD2, ATP2B3, BAG1, RGSL1, GCC2, BTG4, ACADM, PTK7, TLK1, ZNF165, NFE2L3, GML, DDX42, SAV1, TERF1, PJA2, FHIT, GABRQ, TNP1, GPR27, ANXA9, RBM15B, MKRN3, OSBPL1A, HMGCS2, GULP1, GDAP1, OSBP, CACNG2, CARF, OR1F1, KIF1B, APOLD1, TULP2, NLK, CALB1, HNF4A, AP3D1, NR4A1, AKIRIN1, SIPA1L3, NRXN1, GRM1, SLC17A1, PKP4, FGFR2, DAXX, NDEL1, ADRA1B, HIVEP3, PSMA2, CDS1, ZNF211, HIF3A, KLHL41, ABHD8, CPNE7, GREM2, DNAH17, HPX, TBC1D17, MYOZ1, ABCB11, HTR2C, SYNDIG1, GALNT8, DPF1, IP6K1, TLX2, PIP5K1A, WAC, USP47, STRN, CHRNA3, CREBL2, UVRAG, MC3R, GADD45B, PRMT8, PRUNE1, AQP6, FAM204A, IQGAP2, DMC1, B3GALT2, CITED2, PLG, LETMD1, TAAR5, CALML3, BTC, B3GALT1, ZNF335, RBPJL, RGS7, PDK2, SLC19A3, FCER2, ELK4, ZNF771, FAM120A, ZNF549, SLC38A3, CSDE1, HBS1L, CABP5, CCDC106, HS2ST1, TSHR, PROP1, ZMYM3, IL1RAPL1, GBA3, KIR3DL2, ACSL1, ANKRD17, KCNF1, RSPH6A, GRAP2, SLC4A4, ADCY8, KLHL3, PAFAH2, SLC16A4, ANKMY1, TSPYL5, FAM117A, PDE4B, IL9, DCAF8, PPP2R2B, CYP3A7, OVOL1, DIP2C, TSSK2, CRISP2, ZNF292, IMPACT, CDX4, TSKU, PDE1B, F13B, SON, SOS2, PRDM1, PHF7, CRTC1, KRTAP1-1, ENTPD5, PGAM2, DRD2, SIRT3, PRKCA, SMG7, MDFI, LRRC19, ETFA, C2orf72, HPSE2, SHANK1, PITPNM3, LGALS4, HSPA12A, IGHMBP2, GSK3A, PAX1, TRIM31, ENOPH1, STMN1, ACY1, EPO, USP12, TSR2, POU6F2, PPP3CB, CSHL1, CDH10, ANKRD12, GRIN2A, WHRN, HFE, NDRG1, S100A7, PRKAR2B, SF3B4, POM121L2, DDX25, CXADR, IL25, NF1, ID4, BAAT, RAB11FIP2, NDUFA5, NEU3, USP6NL, EPHX2, CEBPE, GPR22, PDE4A, SLC27A6, ECHDC3, TUBGCP2, ROS1, PXMP2, TRPC7, CCT6B, CRYM, COX11, MYOZ3, SLC28A1, CACNA1G, MAP3K20, SPATA7, FERMT2, ZNRF4, LY6D, DYNC2H1, RALBP1, ERCC4, IRS4, KCNQ4, SUSD6, RIC3, CAPN10, ARG2, EFCAB6, SETD1A, CACNG3, RNF186, MYF6, AFF3, KDM2A, TUT4, PIK3R1, EGR4, DDX60, DBH, EXPH5, ADAM7, DTX3, GPD1, RPP14, ZFR2, AKAP7, VEGFA, STARD8, CACNG5, CYP2B6
